Paper: PMC10018025
Gene lists read by software from the paper's tables and supplementary files (Rummagene). Names were converted to human gene symbols, whatever the organism studied; row order is not kept.

Column: fpsyt-14-1127353.nxml--Unnamed_0
Caption: the corresponding PANSS variate, and found 33 significant genes with PFDR < 0.05 (see **Table 1**)  Significant genes in the CCA analysis between longitudinal DNAm of PLS1 genes and patients' reduction rate of clinical symptomsZDHHC12PRKXKRT19NOSTRININPP5JCDH12TNNC2IER2SNAPC2ARHGAP19B3GNT5
Genes (11): CALD1 CC2D1A DNAJC12 HYI ITGB3BP LRRFIP2 NPY PARD6G SLC20A1 SLN STAG2

Column: fpsyt-14-1127353.nxml--Unnamed_3
Genes (11): ATP6V0A2 COL11A1 DCHS1 PELI1 PPP2R2C PYROXD1 SPTLC2 TRAPPC9 USP6NL ZNF667 ZNF772

Column: fpsyt-14-1127353.nxml--Unnamed_6
Genes (11): ARHGAP19 B3GNT5 CDH12 IER2 INPP5J KRT19 NOSTRIN PRKX SNAPC2 TNNC2 ZDHHC12
